Source: Rummagene, which extracts columns of genes from supplementary tables. Genes are given as human symbols even where the study used another organism, and not in the table's order.

Genes (13): BCL2, GAPDH, ILK, MMP2, MMP9, PCNA, PLAU, PTK2, SERPINE1, SPARC, TIMP1, TIMP2, TP53
Column: 1471-2407-12-464.nxml--Genes
Caption: PRISM 7500 Real-Time PCR System (Applied Biosystems). Each well (20 μl reaction volume) contained **1**  Real time RT-PCR primersSPARCE-cadherinβ-cateninα-cateninIntegrin β3Integrin β1ILKFAKP53P21Cyclin D1PCNABcl-2Baxu-PAPAI-1uPARMMP2MMP9TIMP1TIMP2GAPDH

Paper: PMC3488331
